Paper: PMC12219151 (part 1 of 3)
Source: Rummagene, which extracts columns of genes from supplementary tables. Genes are given as human symbols even where the study used another organism, and not in the table's order.

Column: 41467_2025_60654_MOESM4_ESM.xlsx-Fig_2a-sample
Genes (27): SYP, NKX3-1, CELF3, PMEPA1, LMO3, ALDH1A3, PLPP1, CHGA, INSM1, SRRM4, STEAP4, NAP1L2, PCSK1, CHRNA2, CHRNB2, AR, KLK3, NKX2-1, KLK2, SOX2, FKBP5, ASCL1, TMPRSS2, SNAP25, SLC45A3, POU3F2, ACTL6B

Column: 41467_2025_60654_MOESM4_ESM.xlsx-Fig_3b-Unnamed_3
Genes (1966): KRTAP9-3, ADGRB2, TBX1, CDK19, POU2F2, BEND4, ZNF528, AURKAIP1, HPS1, TREML2, ADD2, RAPGEF1, SRPK3, SYDE1, SYP, ZNF613, TACSTD2, ELAVL2, PTK7, DENND2A, LORICRIN, YAP1, DYNLT4, PRAC2, PGBD5, ADCY1, GNG7, NOC2L, DLX6, KRTAP4-4, CAPN5, HSPB8, LDLRAD1, MAPK8IP2, MTURN, PDZD11, CAMK1D, GAD1, NANOS1, TMEM61, KRTAP1-3, SIX1, PITX1, EIF4G1, ID3, SMAD6, NEURL1, MPC2, LRAT, MYOM2, FAM227A, IGF2, MGAT4A, BDKRB2, PLCG1, OCLN, NKX3-1, EPCAM, NSMCE1, CADPS, TRMU, LRRFIP1, PCDHB15, PHRF1, GRTP1, SPX, GABRB3, UTS2R, ALDH6A1, SALL1, ZNF70, MPC1, H2AJ, ZNF587, DBH, SNCB, C1QTNF8, H2BC11, PRELID3A, PIAS4, S100A3, SMARCB1, FAM222A, HRH3, PPP1R18, SPIRE2, HCFC2, ZNF750, CEP20, SLC4A11, KLK12, NTN3, CYTH1, IRS2, LGALSL, SMARCD2, HOXA11, LDHC, TTC9B, KCNMA1, GCNT2, COL4A5, ISG15, LRRC74B, ODC1, MDFI, ZNF112, EFHD1, SPAG4, ZSCAN1, DGKA, TAFA5, ZNF615, OGDHL, NOL4L, ITPKB, DZIP1L, BSND, STPG3, EFNA1, BSN, LDAF1, ST8SIA1, ZFP28, PACRG, FBXL15, S100A10, MS4A8, QKI, PYROXD2, HMGN2, MYO1G, FAM234A, TMEM151A, TMEM210, MCF2L, OLFM1, SHARPIN, IL5RA, ALDH1A3, RHOV, ZNF346, SLC45A2, KRTAP1-1, RAB1B, ANGPTL2, EGR3, HOXA13, CRACDL, PLAGL2, LAT, BICDL2, KCNA4, SAXO5, OR2A42, CASZ1, PEG10, MFAP2, KCNK16, TFAP2A, SYT11, LRP4, ST3GAL1, ALG3, CDH26, FBXO39, NCOR2, ADRA2C, BMP7, TAP2, ARHGEF40, ZNF549, PRDM1, HERPUD1, SNAP25, AKR7A3, UNC79, LIMD1, TSHZ2, FAM171A1, H3C1, ZDHHC24, FSTL1, PROM2, PAQR3, NEU2, APOL3, PRDM5, OOEP, NRCAM, HNRNPF, MST1R, WIF1, GPI, MGAT5B, MARCHF11, ANKRD40CL, ISL1, SIRPA, INPP5A, MRC2, SORT1, DOT1L, DAND5, PDCD4, HOXB13, RHBDL3, DUSP8, TUBB2B, USP17L2, RNF224, NPHP4, ZNF582, LTBR, VWA1, GLRB, FGFBP1, SLC12A5, TTC19, CIC, CNPY4, NAPA, TFF3, GPR37L1, GLI2, FMN2, VIPR1, PLXNA2, PLCH2, CNTN2, RAB3D, IL17RC, CACNA1H, TMEM145, DLX5, ZNF875, SEMA4C, JPH3, IVD, KRTAP12-1, TMEM63A, ZNF773, PRKN, KRTAP12-2, ACP3, CMA1, SERINC5, CNP, TRIM6, ZKSCAN7, KSR1, FES, PRELID2, MUC1, BAMBI, NT5C3B, DOCK9, FAM169A, NUP210, SLC1A6, PCDHA9, ARNT2, BCL2, VOPP1, APRT, ADIRF, CCDC194, ZDHHC4, PRR18, DDX43, SHISA8, BRINP3, SLCO3A1, LGALS3BP, FOSL2, CAMK4, ABCC1, IGFBPL1, CCNQ, HCAR1, MUC6, FGF13, B3GLCT, WNT10A, CLDN8, LTC4S, PGLYRP3, SBNO2, UBE2V2, HYKK, CFAP69, RDH10, TNFRSF14, GUCY2D, ITPR3, SLC25A42, SH3GLB1, ZNF540, FKBP5, TES, ATP11A, ASTN2, SEPTIN5, SLC35E4, RIMS2, SPON2, MSH2, FOXP4, MGAT4B, FYRD1, CDS2, BAALC, PDE11A, KITLG, HOXD10, HOXB8, KRTAP2-1, RGS16, CDK5R2, PPP2R2B, RAMACL, GPR158, GPT2, DZIP1, IGF2BP3, BICDL1, REXO1, LZTS3, PLA2G3, LETM2, ASPHD1, ZNF671, GABBR1, TMEM179, SPEF2, NOXO1, CDH7, CARMIL2, ALG8, LMTK1, DCAF15, LMNB1, NFXL1, KCNQ4, HS3ST6, SPC24, NHSL3, SLC12A8, KLF4, ITGB4, SLC4A8, C1QTNF12, SSTR2, ELF3, CDC50B, CCDC33, ST6GALNAC2, HDAC6, RAB17, PLPP2, GJA1, RAP1GAP, FLRT1, LY6G6D, RHPN2, RGS12, FHIP2B, NIBAN2, SCG3, MAP1A, LRCH4, USP54, TCERG1L, PIK3IP1, AMACR, MSI1, MAN1C1, ZDHHC7, CNTRL, DNM1, HOXB5, TPGS1, RHBDL1, FKBP10, MYT1, VANGL2, ZNF418, EIF4EBP1, KRT38, CCDC24, HCN2, ZNF550, PLXNB3, RORB, DUSP4, SEC14L1, TBC1D1, KLHL41, KRT19, CRYBA2, CCDC122, CBFA2T2, GRHL2, VAC14, TMEM154, ATXN7L2, COL26A1, PPP1R9A, GPR153, ZNF526, RGS10, RLBP1, SHISA7, PER2, OBSCN, APCDD1, LIG1, LMTK3, SH3BP4, KLF12, STYK1, FZR1, VPS37C, HYCC1, PPP1R13B, FERMT1, CDH3, APLF, ZIK1, SULF2, SLC43A1, PCDHA8, OSR1, SEMA5A, CARD11, XKR9, DCDC2, PIP5K1B, STK33, D2HGDH, POLR3G, EIF1AD, CARMIL3, GPR6, ADORA1, KCNJ11, EMX1, LAMB3, EID2, GABRB2, RASL11B, ABR, AMER3, PHACTR2, PTGES, ZDHHC22, GRIN1, EXOC3, VWA5A, ACTL6B, MRPL15, TMEM176A, BRSK2, ASAP1, PEX11A, CWH43, SUSD6, C22orf15, MTSS1, IRF2BP2, CAND2, STX1A, PSTPIP2, PCDHB9, MAP3K8, TMEM198, LCN10, PCDHA12, TMEM121B, GALNT13, ZNF256, EVX1, TOR4A, GP1BB, PSCA, GSE1, PYM1, ERBB3, TRIM9, SMOC1, B3GAT1, FAM178B, MPPED1, PTPRH, HOXD3, OPTN, NDUFAF3, ROR2, NUPR1, AXIN2, NPAS2, SHC1, TYMP, FGD1, MUC5B, SLITRK5, FOXA1, TMEM63C, DNAH10, LRFN1, TLE6, RPS6KB2, HDAC4, TOM1, HR, MMP14, RASA3, IRAK2, PPP6R1, TOR1A, SRCIN1, AJUBA, ENDOU, STEAP3, C4orf50, BTBD3, FAM174B, HHIPL1, P4HB, HOXA4, PDZRN3, EPHA2, LY6H, ELAPOR1, SLC6A17, RAB25, ARHGAP24, ADGRA1, MSI2, RNF183, TPPP, UCP2, FRMD1, SH3YL1, FAM167A, CCDC110, CACNA1I, ZNF512, HDGFL3, NPAS4, PIEZO1, EDN3, KIF7, CARD8, VDR, NTF4, ZNF219, ADAMTS7, TTLL9, EFR3B, TFAP2C, ARL4C, LRTM1, SFI1, TMEM178B, ABCC8, NEURL1B, PDLIM2, MPRIP, ALOX15, ACTL10, HOXA7, ZNF608, RTL6, SHISA2, ZNF250, KRTAP12-4, ROBO2, TSPEAR, TMEM42, KREMEN2, CA6, STXBP5, ZNF217, ZNF736, CPNE4, CABP4, HSD17B4, CHST8, SEC16A, ZNF548, LDLRAD3, GPRIN2, PRR9, PPP1R3B, RP1L1, MFSD2A, ECE1, NEGR1, RASA4B, NHERF1, SOX13, CTBP2, ZNF485, OR8A1, VWA7, COLEC12, PLEKHG3, HOMER2, MCOLN3, VWDE, STK10, LOC114841035, TSPAN15, ZNF552, NCAM1, IRF4, PLS3, TIPE1, RAPGEFL1, FHAD1, EPHA10, YES1, CSNK1G2, REST, CDCP1, MYBL2, AGXT, DHTKD1, CALML3, KIT, WNT6, ABHD14B, ZG16B, THNSL2, CERK, KRTAP2-2, CHD4, CUEDC1, SLC2A6, MACROH2A1, HPN, KRTAP4-7, CEACAM7, ZNF737, CRMP1, AOPEP, BEND5, PFKP, GOLPH3, KBTBD12, UNC13A, ZMAT4, DAB2IP, KRTAP10-2, SLIT1, SMAD9, SERPINB5, KRTAP9-8, ZNF618, CIT, BLACAT1, ANKRD65, KLF5, SLC37A1, NKX2-1, TOMM6, DPF1, BMP2, JAKMIP1, PTCD3, NXN, UCN3, C21orf91, NR0B2, HES6, HES3, ASPSCR1, DLX3, HERC5, SHH, NCOA4, APP, TCIM, NUAK1, CHST3, CXXC5, KIRREL3, FUT4, CBY3, KIF26B, TNFSF10, CCDC188, CNKSR3, ECHS1, PLXNA4, MAB21L4, SEC24C, GPSM2, AOC1, METTL2B, FBXL2, DLL1, GFUS, ZFP30, ZNF572, WWC1, TGIF2, NOTUM, HOXC13, LGI3, ZNF607, ST6GALNAC4, GFRA1, KCNIP3, HIC1, MARCHF3, B3GNT8, CDKN2C, TMEM218, PCDHA10, PMEPA1, RNF43, CAPN2, MEIOB, GNAQ, CIMIP2C, NPPB, HCN1, RARG, ZNF583, RNF14, MVB12B, BAHCC1, PRR36, OSBPL7, AFF3, DCAF6, FAM234B, TMEM184B, CYP4F11, PAK1, SHANK3, BET1L, C1orf116, DOK7, DENND4A, ZBTB12, RBPMS2, PACSIN1, HOXC10, KIF1A, STXBP4, NICOL1, EXOSC4, PRDM15, EIF5AL1, SLC12A4, ACACA, KCNAB2, RIMKLA, MICOS10, RGL4, RALYL, PCDHB2, ZNF726, KCNT1, ZNF546, UVSSA, LBH, ARHGAP45, ARHGAP6, ARRB1, RGS8, AVPR2, TBC1D22A, KLHL3, CYSRT1, SCN8A, GPX2, TCF19, SCIN, GHRH, WDR81, FIBCD1, ESPN, IGBP1, PARN, PUS1, ARX, SAG, DISP3, MPIG6B, TLE2, SCRT1, SCUBE3, TCEA3, NAB2, TRIM5, CRACD, PRAC1, ZNF667, CDHR2, SOX14, CFAP54, TMPRSS2, RAB3A, KRT18, EFHD2, SARDH, BASP1, LAD1, GLI3, SEMA3F, CBFA2T3, DOK6, NPHP3, RAPGEF3, LCN8, DKK4, ZFHX2, CPA5, IRAK1, HHAT, ADAM9, PPM1E, CA12, KRT28, TPBG, BEGAIN, SHROOM1, DENND5B, SIX2, PIWIL1, CYFIP2, TMEM108, ZNF560, DEAF1, RAI1, PACS2, RSPH9, ENTPD3, RASSF6, NUAK2, PAX9, REEP2, WNT5A, MRNIP, GATA2, AHNAK, ENTPD8, NAALADL1, SLC6A11, SFXN1, CLDN3, LUZP2, EFS, OTUD7A, CACNA2D1, TC2N, MTCL3, ADCY2, ZBTB16, DACT1, ZDHHC13, LRG1, ZDBF2, GNAO1, GRK1, DYNC1I1, PANK4, NET1, KCND3, CTNNB1, SFRP5, HOXA9, TFAP2B, EPB41L3, FARP1, LEF1, ANXA11, MUC5AC, JDP2, JAG2, SPOCK1, KRTAP10-8, MRPL21, RTBDN, CDIP1, RYK, ZNF382, NPC1L1, MPG, RGS7, KRTAP4-9, HLA-F, AMOTL2, KCNK12, PTPRF, ACCS, KRTAP5-4, CCL2, RAB27B, RUNDC3A, SHQ1, TMPRSS6, DNAJC30, CTSH, MED25, HSD17B3, TBC1D2B, SRMS, MAPKAPK3, MFSD12, CCND1, IFT46, HOXC9, GPSM1, ARHGEF2, OR2H2, HOXD11, BMP4, PRKAG1, KNDC1, INPP1, RHOD, CYTH3, FAM110C, PPARGC1A, SNTG2, SACK1F, TCF7L2, SLC20A2, ECHDC2, NUPR2, ZNF213, CHGB, TMEM179B, PXMP4, RASSF5, PGPEP1, NOL6, MACROH2A2, LPAR1, HOXA10, GPC1, MEGF8, HOXB3, CDC27, FAM20C, ACSL5, ITGA4, NFATC2, KCTD17, PCP4, PITPNA, TNP2, SERPINB1, PLEKHA6, SNPH, REV3L, CDH1, MADD, BCL11A, DGLUCY, KIAA1614, EEF1A2, LBR, DIRAS3, PNKP, OAZ3, POMT2, ZFP36L1, RASL10B, SLC30A8, MPHOSPH9, PADI3, FOXJ2, LMO4, SACK1E, MICAL3, CASTOR2, GNE, PCDHA5, NYAP1, SLC1A5, TCF20, C14orf180, ZNRF1, URI1, DSC2, TMEM151B, SDK2, C1QTNF1, KCNC3, KCNG1, CORO7, SLC25A37, TMEM223, WDR17, DLX1, SACK1G, ZSCAN20, MRGPRE, GLIPR2, IL20RA, SP7, PRKAR1A, NINL, XKR5, TSPAN4, FSCN1, SYDE2, FGF9, TATDN2, CIB1, ATL1, ZNF521, XKR7, SYK, TRAPPC12, PRDM16, FAM120B, RTP4, MARCHF4, SEPTIN3, TALDO1, HDGFL2, SEMA4D, PLEKHF1, RTL5, NKX2-8, WDR4, TUBGCP3, ZNF587B, PLCL2, ZNF681, SYCP2L, ZNF586, ABCB9, C1QTNF3, TRPM5, GCK, ABCF3, SPTB, FRAT2, ACTR3, SLC26A5, PSMB8, GTF2IRD1, TSPAN14, NBL1, SYNE1, EPHA1, KHDRBS2, FBH1, FGF8, PSPN, PROM1, RTN2, STX6, CTDSP1, MUC3A, ZNF706, DAPK1, CCDC28B, CAMSAP1, ADAM15, RIMKLB, NGB, PRTFDC1, FAM91A1, PGAP6, SPDEF, CRTAC1, HDLBP, RILPL2, GRM4, ARL1, ABCC10, NMRAL1, NCR2, RAB15, MROH1, SYNGR3, HIC2, KCNK3, FLNB, SLC38A2, TEAD1, CHRM1, GNAZ, MAPRE3, FOXA2, CACNA1E, SMOX, APBA1, ARHGAP39, ANO9, UBE4B, HSD17B6, BAG3, B3GALNT1, SLC3A2, LAPTM4A, NOVA1, CEP72, TRPM2, EPHB3, FOXP2, TACC2, CLDN5, UNC5A, RSPO4, YBX3, PTPRM, GAN, KRTAP4-2, SYSRN, CHL1, PGAP4, C11orf16, PITPNM2, CACNA1B, ZNF850, LCE7A, SLC39A14, CCDC88C, VAV2, CELSR2, ARC, IRF1, PTPRN2, H3C4, KCNH3, B4GALT1, FNTA, TBC1D3L, RIPPLY3, CKB, HIP1, SIRT2, KRTAP10-6, KRTAP2-3, TWIST1, ZNF703, GK, IBA57, PLPP5, SPATC1L, TRERF1, TMBIM1, ZNF165, ZCCHC24, MUC16, FOXO6, CFAP418, DLGAP3, PRR15L, XPR1, PABPC4L, GSTK1, NAT10, SREBF2, FAM221A, PIKFYVE, PDE9A, C2CD4C, NSD2, PHGR1, PLEKHG5, KLK4, TNS3, TGFB1, PPP1R37, USP49, KCTD8, LOC112694756, PCDHAC1, RINL, TMEM255B, STK24, ZDHHC15, TMCO4, KLF15, REEP6, SFN, LMNA, CELSR3, NKX2-5, CD9, ADAMTS14, RPL10A, HOOK1, TNFRSF1A, TNK1, GRAMD4, SIMC1, TMEM242, UPF1, ABTB3, ZDHHC14, TMPRSS3, MCCC2, GTF3C2, DHX16, RPRM, TRIM46, MYH14, FAF1, SCX, PROSER3, SLC45A3, CRTC1, PAX5, C8orf58, LPCAT3, SIGIRR, VN1R1, FBXO41, ASPHD2, SRRM4, MFSD11, CTXN2, UPRT, HMX1, MYO15B, NRTN, SCARB1, SMAD7, ZBTB42, RPS7, RGL3, HGH1, GIPR, LONRF2, KRT32, CDC25B, NTAN1, SEZ6L2, CPLX1, SYT8, CCR10, ABCD1, FBP1, NNT, C1QL1, GPRIN1, NYNRIN, PRRT1, FN3KRP, MAMDC4, REPS2, ZNRF3, ACTN4, HOXC12, INSM1, SLC26A7, TPPP3, CHRNB2, SP6, ZNF626, COTL1, PDXK, FRMD5, RBL1, ATP1A3, PHLDA3, EFNB3, PABPC1, ADCY7, RNF135, SLC38A8, PDX1, FHL2, HID1, NUDT18, UBE2QL1, CEND1, MLPH, CC2D1A, MESP2, NOG, SKOR1, ITGB5, MGLL, GNA11, OTUD6B, ERGIC1, SEPTIN10, TNFRSF25, EHF, PRAME, CCDC40, TUB, CERS4, DLC1, SYNE3, CTSZ, TSKU, XK, RELL1, EGR4, PHLDA1, USP17L7, KRT33A, ASIC2, ZFP69, RPS24, ZNF264, ABHD11, IRS1, CGAS, ZIC2, NBEAL2, BRD9, IRF6, DIP2C, IKBKE, GK5, ZNF585B, SYN3, NPTX1, SLC39A11, SMO, TMOD2, CYC1, MARCHF10, KRTAP1-5, SLC5A1, ABLIM2, LDOC1, TMEM41A, CELSR1, DGCR6, SGSM1, FAM149A, BNC1, CAPN9, HOXA5, MICU3, CAPN1, GLT1D1, KRTAP3-3, SRC, DHRS13, NUDT19, KRTAP10-7, SEC23IP, MIB2, LPAR3, NFASC, KRTAP4-6, ITM2C, SCAMP5, FOXJ1, CHGA, WFS1, BCAP31, CABP7, PCDHB1, LFNG, TRIB2, NKD1, KLK3, SEZ6, PCDHAC2, KLK15, KRT34, ELF5, OR8D1, KRTAP10-3, GRIN2D, KRT27, SSH3, ANKRD16, SSX2IP, RXRA, FBXW7, KRT85, EEFSEC, TOB1, PCYT2, FBXL16, SSR4, SCHIP1, STAT5A, KRTAP5-3, SREBF1, WNT3, LAPTM4B, SLC25A29, CCDC85C, SRRM3, PCDHA13, SPMIP1, ELFN2, ZC3HAV1L, ZNF629, ATP10D, STAP2, PCBP3, KRT23, CLN8, ZNF304, LRRC15, SCN9A, ABCA2, FRMD6, KCNF1, APBB1, VWC2, REXO2, GPR160, MSX2, MAL, ACSS1, TUBA1A, DTX1, KCNJ4, RRN3, PPP1R3D, PYCR3, RANBP3, ADGRL1, TMEM117, KLC1, PPFIBP2, TBCD, DRC8, SLC16A14, LRRC34, PISD, MPI, RPL41, CACNA1A, CCNP, SLC8A3, POLH, OXGR1, TRIM58, TRPV6, EPHX1, PPP1R1B, TFCP2, DNAJC18, C8orf48, RPF2, RNF150, EMD, ODF2L, DLX4, SIX3, IDUA, CRABP2, SPACA9, KCNH6, GRIK1, TBXT, TNK2, RXRB, MAFB, SYNGR4, LRRC8E, NFIX, DEF6, C12orf75, CELF4, GABRA5, LRRK2, ZNF229, TMEM79, ENTPD2, SPACA4, MYO1B, RHOU, TEAD3, AP2A2, SSTR5, ZNF780B, C6orf141, RUNX2, BOD1L2, SMYD3, TAGLN3, ATP5MK, TTC9C, SIM2, MAP3K9, AGR3, TRIM54, LRP11, UNC5B, ONECUT2, ATP11C, PAM, TMBIM6, NRN1, EPS15L1, EXTL3, CLMN, SYT5, TMEM25, MANEAL, RNF31, EVC, RPH3AL, MYO18A, CEACAM5, CACNA2D2, POLRMT, CACNA1S, SYT7, ZNF134, CRIP2, STX7, ZNF547, ICOSLG, CMIP, SEPTIN9, SLC18A1, RET, CFAP61, NEBL, TAPBP, SPPL2B, ATCAY, SMARCA4, PLEKHN1, WHAMM, FOXO1, LYPLA1, SHISAL1, SHB, CCDC86, KHNYN, MTSS2, RPL37, MLEC, CHRD, DDC, SLC2A10, ANKRD33, DYRK2, BMPR1B, TTC6, LDHB, SV2B, PACSIN3, ZNF350, B3GALT4, AKAP1, PCNT, GRK4, C20orf203, ZC2HC1C, CACHD1, CHD5, SDK1, NSUN7, SMAGP, BRAT1, ANKS1A, EMP2, GDI2, FAM163B, STEAP2, GPR173, CYP1B1, SLC47A2, P2RY2, CPLX2, P3H4, PLXND1, CACNA1D, OSBPL3, EVPLL, JSRP1, PCDHGB1, RPS16, BRSK1, APOL1, AP1S3, SGPP2, SERPINF1, ENTREP2, RPTOR, DLX2, SLC7A8, HOXC11, CDH6, SLC35E1, PAX8, DBNDD2, HOXB4, RBM11, RAB3B, LRIG1, CROCC2, LRFN2, APOBEC3F, RIMBP2, MTCL2, KCTD14, AMIGO2, KRT39, ANO6, TEKT2, TACC1, PITX2, TRAPPC2B, RORC, ZC3H12A, IL6R, CIROZ, MMEL1, ACOT9, TSNARE1, LYPD5, TBX3, PLA2G4F, KIF21B, STOX2, FAM86B1, GNG4, KLHL26, SLC9D1, BAG2, MTMR10, STMN3, RER1, TBL1Y, TMCC2, PRR33, INF2, ZNF85, CABLES1, UPF3A, CEP41, SLC34A3, CDV3, DNMT3B, RASSF2, PTP4A3, RFX2, ZNF879, REPIN1, ZNF503, ATG16L1, TRMT2B, TRPM4, CELF3, FAN1, IRX2, ERBB2, KRTAP10-9, PCDHB10, SEZ6L, PTP4A1, CCDC92B, RFLNB, RSKR, KRTAP3-2, CIMIP5, RELT, INAVA, PLEKHG4B, AACS, GRIN3A, GNRH2, TNR, MBIP, ABTB2, JAM3, NACC2, EN1, ADAMTS17, CHRM4, SMTNL2, GGT6, PPT2, SCG2, TMX2, TCHHL1, PHF11, GAREM1, DCST2, ZBTB8B, WNT9A, PLXNA3, KCNK9, COPS7A, THSD7A, CFAP99, LLGL2, HOXD4, NSMCE4A, EPDR1, LY6G6C, SCUBE2, SLC45A4, CAMK2B, KRT40, PHKA1, CCNJ, FXYD6, KRTAP17-1, GPRIN3, BLNK, LARGE2, PCDHGA1, KLF13, APBB1IP, ZC4H2, AHDC1, PCDHA2, ASB1, DUSP2, CCNG2, TJP2, TFEB, STMND1, C11orf21, ATP5MC2, IGFBP2, BHLHA15, PA2G4, KRTAP3-1, CHN2, SYN2, IRX4, CDHR5, MYT1L, TTYH3, SOX9, SDC1, PDLIM7, ELF4, CD44, MAD1L1, AGPAT4, DNAAF3, COXFA4L2, KISS1R, NME4, CITED4, RPUSD1, CYB5A, CENPK, ZNF354C, KCNQ2, CASP2, HLA-B, COL4A6, SEMA4A, GTF3C1, IGF1R, TM2D2, UBASH3B, KREMEN1, NR2F2, HOXB6, LCN15, MARCHF2, C20orf204, DEXI, FSD1, TGFBR3, PCSK2, KLHL29, ZNF814, ZNF471, POLR1A, SYNE4, PRKCD, RSPO2, TLE5, SYCP2, GAS6, SMIM32, AFMID, SP5, EGFL8, ZYX, ST8SIA3, ETV7, ZBTB8A, NOL4, KLHDC8A, KLK11, DTNA, ZNF880, KLF10, CDON, IQSEC2, CADM2, RND3, ISLR2, ZNF568, SH3BP1, DPYSL5, MAST1, GMIP, RUNX1T1, GRINA, C14orf132, FSTL4, TMEM178A, DOP1B, RPS2, IRX6, KRTAP4-12, KMT5C, IQCC, CDC42EP1, TAP1, AK8, EOGT, PIWIL2, TATDN3, PRSS8, FCHSD2, VASH1, GSTO1, GXYLT2, TRMT9B, LRRC10B, KCNB2, FOXG1, WNK2, SLC25A43, IFIT5, DOCK1, TULP4, CPEB2, ACAP3, CLSTN1, CTHRC1, PDZD2, TEAD2, DUSP14, KRTAP2-4, ARK2C, PADI2, NFIC, SLC44A4, ORAI2, TRIM29, KRT31, GPR87, LDB3, B3GNT5, NAAA, ZNF516, NALF1, TUBB3, ASB13, L1CAM, NXPH3, DNAJA4, MSRA, ARHGAP27, TERT, KRT33B, KCNJ6, SLC12A7, ARHGEF10L, TMEM134, GPRC5D, GRIK5, EHD3, SBF1, ADARB2, PCDHA3, CPE, MAPKAPK2, PLEKHG6, KRT37, C16orf54, GID4, TXLNA, DSCAML1, KCNH2, PROX1, UBAC1, EPHA8, INTS6L, CCNJL, SLC24A3, PLXNA1, TSPAN32, MSTO1, RPS6KL1, LY6K, CNDP2, ATP2A3, MAFA, IL4R, ASCL1, FAM3B, KIF19, NRBP1, SELENOM, SFXN5, SERTAD4, CLDN4, EFNB2, VSTM2A, MYOM1, CEP295NL, WLS, ANK2, ELL3, SORD, ATP2B3, ACSM3, ENC1, KLK2, TNS4, RASGEF1B, CNKSR1, ZNF124, CFAP46, CTSB, RHBDF1, CPT1C, TSPAN11, ENO2, SLC51A, FGFRL1, POU6F2, ZNF772, STEAP1, EFCAB7, PDLIM5, GRIN2C, PTGER4, SLC35D3, ALOX15B, HOXD8, ABCA3, JHY, KLRG2, SP140L, MTMR12, SYT13, PREX1, TMC5, VGF, PTK6, TMEM52B, ZNF233, ZNF793, CHST15, AMD1, GSDMD, CFAP74, F2RL1, ZNF215, AGBL2, IGSF9B, S100A6, RHOBTB2, KRTAP4-1, BRME1, ATP4B

Column: 41467_2025_60654_MOESM4_ESM.xlsx-Fig_3b-Unnamed_11
Genes (744): MAN1C1, RGS7, LCE7A, NGB, SMAD6, NKX6-1, ZNF471, HOXD11, ADCY2, ATP2C2, EPHA8, TUBB2B, ZDHHC8, TOMM6, GLRB, SNTG2, GRAMD1B, HPN, PLEKHD1, ADAMTSL5, ADGRA1, SDK2, SVIP, RPL41, TMEM18, MS4A8, KRTAP5-2, KCNA4, TMEM255B, TRIM58, PCBP3, ONECUT1, OTOP3, KLC3, EPHB1, NPC1L1, CPEB1, CBLN1, ZNF536, ZNF526, SHC3, DLGAP3, PRR9, RPL23, DYNC1I1, HOXD8, CDH7, S100A11, PTPRT, CFAP46, DPYSL5, WRAP53, NPAS2, ATP2A3, ZYX, ABLIM2, LCN15, IQSEC2, NLRP12, FAM20C, PLIN4, CAND2, SAMD5, SAMD11, TCEA3, CATSPERB, CIC, SCN9A, TGFA, RPL13A, ITM2C, TBXT, WASF3, ACTL6B, FOXA2, RET, WDR74, SHISA2, VGF, ZNF641, SIGIRR, TMEM218, IVL, CCDC92B, GNAO1, CD276, MTSS1, ADRA2C, CIMIP5, NPTXR, ID3, SLC2A4RG, PRDX6, AKT3, GNG7, CERS1, GPR153, SAMD10, STOX2, FGFRL1, NRL, MID1IP1, BRINP1, BCL11B, SARDH, AJUBA, ELF5, TMEM132D, RBBP8NL, PPDPF, MYH14, MSI1, SYSRN, RALYL, ONECUT2, C4orf54, BCL2L12, CPLX2, PITPNA, KCTD15, ZDHHC22, KCNH2, SRRM3, TRMT9B, SMIM32, MPPED1, ABTB3, HHAT, ZNF618, SLC30A8, NKD1, SRMS, DOK7, PRIMA1, CA8, C8orf48, TAGLN3, KCND3, NME4, BICDL2, KCTD8, PPP2R2B, ELOB, CDH23, SERTAD4, GNG4, SHC2, MAPK8IP1, KIF7, LRRC24, OR8A1, S100A10, ZNF541, SLITRK5, COL22A1, C14orf132, REEP6, YBX3, ZNF467, SMTNL2, KCNIP1, SHISA7, XKR6, KIAA1549L, BUD31, AJAP1, FBXL2, RP1L1, CASP2, RIMS2, ATP5MF, ITPRID1, TOX, RASA3, PTP4A3, PRDM15, FMN2, TNK1, SLC12A7, TEAD2, UBASH3B, JAM3, CADM1, SOX8, EEF1A2, L1CAM, KRTAP12-2, LDAF1, OLFM2, TMSB15B, CRYBA2, WDR41, EFR3B, CIMIP2C, LILRA1, NNT, ZNF488, XKR5, TLE1, ACCS, CYP4F8, CHST8, RORC, ASTN2, QSOX1, NET1, BSN, KCNJ12, RPL11, TUB, PLXNA4, NELL1, FGF14, CRMP1, CELF4, SLC25A43, DRC8, HOXA11, PPP6R1, TNFRSF19, ABCA3, NFIX, VAV2, HOXB6, ABCC1, CDH26, ACSM3, SEC14L1, KCNJ6, XKR7, KLRG2, KCNB1, IRS2, PAX5, DVL2, JHY, SYP, UBE2QL1, MINAR1, COLEC12, DDC, ITGB5, PCED1B, PPP4R4, CPA5, ASIC2, LAD1, SCN8A, SLC33A2, PYGO1, PRKAG2, MGST1, GATA2, COL26A1, ST6GAL1, B3GAT1, NAA60, GET1, UCN3, STEAP2, GRM4, TSHZ3, RPL18A, BEGAIN, PEG10, TMEM145, TMBIM6, SLC9A2, MPC1, NACA, SEC11C, LRRC7, INSM1, HDAC7, FOXN4, SCHIP1, IGSF9B, GREP1, AMER3, MRGPRE, ARNT2, TRPM4, TMEM151A, LORICRIN, GRTP1, SLIT1, CPZ, SLC18A1, HOXB5, RPS27, TMEM63C, ATP1A3, UGT8, MAST1, JAZF1, MISP3, RFTN1, SLC9A3, SHISA6, PGLYRP3, TSPAN32, OTUD7A, RPS11, NXN, CACNA1H, SIMC1, SLC22A17, FBXL16, ADCY1, LDLRAD3, FIBCD1, GCK, APBB1, BAALC, YAP1, SSR2, CBR3, GIPR, UNC13A, EPB41L3, CKS1B, OSBPL3, MCF2L, BAIAP3, DLL3, TNR, PGLYRP4, ANO9, FYRD1, C14orf180, RRAS, AMPH, PGBD5, STX2, PRKAG1, H1-0, KCNF1, IL6R, SCGB1D2, CACNA1B, PACRG, KIRREL3, CHN2, MAPRE2, LCN8, MYT1, SLC13A3, HOXC13, SMOC1, SEZ6, RBP4, KCNH3, DENND4A, AP3B2, GSTK1, KCNB2, C6orf132, FAM110C, CPAMD8, PDZD4, SCIN, SEMA4A, LY6H, CHGA, SH3KBP1, CELF2, RIOX1, OAZ3, GREB1, TTLL9, OGDHL, CHRNA3, HOXA13, MRPS21, STX7, GATA5, UPF3A, KCNQ4, CIRBP, SLC6A11, CAPNS1, POU6F2, PRDM16, PADI2, LRRC10B, BEX4, PCSK2, SP6, SYT5, WNT3, EMC9, PLAAT3, NTNG1, CTNND2, DACT1, STAT5A, SEPTIN3, TMEM179, ZNF229, AGPAT4, CABP7, GAS6, ILDR2, CDK5R2, PHPT1, ERBB3, ENTREP2, SCAMP5, PCDHGA1, NOVA1, SGSM1, ZNF32, TMEM61, ECHDC2, PLAAT4, C8orf82, C1orf226, BRSK2, RBPMS2, SYT13, VSTM2A, TOX2, SLC35D3, GABRB2, XYLT1, RIMBP2, CDC16, ISLR2, CITED4, SLC2A10, FAM86B2, NOS1AP, TIAM1, NEGR1, IGFBPL1, PLXNA2, ARHGEF35, EEIG1, TC2N, SV2B, ZG16B, HES3, RNASEL, NUDT8, CORO7, TUBB3, RAB27B, CHST15, JAKMIP1, PKHD1L1, KIF26B, PLEKHN1, RPH3AL, TMPRSS6, PIP5K1B, IRX2, MLXIPL, UNC5A, DLX3, AFAP1, BSND, NRTN, NCAM1, LRG1, ZNF667, MSRA, GLT1D1, EHF, ANK2, NCAM2, ZBTB18, NSG1, ARHGEF25, ARHGAP20, RILP, TFCP2, FSCN1, KCNH6, RGS17, PRR18, KIAA1614, PPARGC1A, NPAS4, EPDR1, TMCC2, CACNG8, PAX6, PLEKHG5, PROX1, DNAH2, EPHA10, CAMK2B, FGF9, KLF15, HRH3, TTBK1, ATP2B3, ATP6V1G1, TPSG1, NALCN, CHGB, HOXB13, PRKN, KHDRBS2, SYT7, EIF4A1, GAMT, ARX, ASCL1, PACSIN3, PMEPA1, AGRN, SEC14L5, PAQR6, LY6G6C, P3H3, RYR3, RTN2, CACNA1E, CUX2, SORCS2, RXRA, GHR, ARHGAP27, MEGF8, CHD5, KRTAP10-3, PTK6, CHRM1, EFNA2, SLCO3A1, NLRP2, ZNF512, CHRNB2, C4orf50, ACOT9, S100A3, HOXC12, SLC43A1, JPH3, POU3F2, TSKU, NRXN3, RTBDN, BNC1, PTPRN2, VANGL2, RPL18, BASP1, HYCC1, BMP4, HEBP1, SLC7A8, ZNF516, SEZ6L, TP73, SPX, XDH, DAP3, FN3K, NHERF1, UNC80, NOL4, CEL, SEZ6L2, BMP2, OR8D1, ARHGDIG, CAMK1D, SLC12A5, KNDC1, RAB6C, LIMCH1, PTCHD1, CYP2S1, DBH, SYT14, ORC3, APBA1, RPLP0, STEAP1, MSX2, CEP295NL, PPM1L, ANXA7, KLK15, TPO, MCF2L2, DSCAML1, EN1, TBC1D3L, NKD2, GOLGA7B, MATK, C11orf21, MGAT5B, PRUNE2, NEU1, DTNA, TNFRSF18, SMOX, SH3GL2, PADI1, CRTAC1, SORD, RAB7A, TMEM256, CAMK2N2, SYNGR3, ABCA2, RSPO4, KIF26A, EIF3L, GNG12, ABHD11, C1orf115, CD47, SLC12A8, DLX4, HS3ST6, MYT1L, PSD, GRIK3, DDR1, HDAC4, SULF2, PTPRH, SMOC2, CADPS, TMEM178B, HOXA10, LONRF2, CAPN5, KCNG1, SUSD4, ATP4B, STAP2, KRT39, SPEF2, SCG3, TUBA1A, KLK3, POU2F2, THNSL2, CACNA2D1, GPC5, CDCP1, FAM163B, DLGAP2, PIWIL1, EPHA6, SNCB, RUVBL1, LMX1B, DTX1, NFASC, CTSC, SMO, LMO3, PSCA, PLCL2, TMEM198, KRTAP17-1, GABRB3, PHF21B, EPHA1, ZNF736, ELAVL2, SHISAL1, CCDC33, HES4, SLC37A1, KIF1A, MAP2, GPRIN1, EVPL, ATP11A, TCERG1L, PLPP2, SYN2, TSPEAR, SIX3, MRPL45, RIMS4, SAXO1, CBFA2T3, PLEKHG4B, HOXB7, RUNX1T1, PLIN5, NPHP4, MYOM2, VWDE, STMN3, NAV2, KCNQ2, HMX1, MYO3A, BMP7, ELFN2, ASPHD2, CREB3L1, KCNT1, MAPT, KRTAP10-6, IRX4, KRTAP10-7, JAKMIP3, GABRQ, LMTK1, CRABP2, TMEM108, CLDN3, FOXL2NB, SFXN1, TTC6, ADARB2, CTAGE8, STXBP1, CACNA1A, FAM234B, SDK1, TEAD3, GRK1, CLDN4, MRPL21, AOC1, ATP5MC1, TCEAL9, ERBB4, CTNNA2, ATP1B1, QKI, ERC2, NOS1, FOXF2, SYNE1, CARMIL3, NPRL3, SIM2, IGF2BP3, APCDD1, KLHL14, TBC1D9B

Column: 41467_2025_60654_MOESM4_ESM.xlsx-Fig_3b-Unnamed_19
Genes (986): GPS1, NSUN5, CSNK2B, PLPP5, SFN, TTC7A, DOC2B, STK32B, C17orf107, ZFP82, GPRASP1, ZNF513, CBLN3, TRMU, CIART, SOCS3, IQANK1, ADCY3, C16orf86, NEK9, PTPMT1, PLXNB1, XBP1, PNLDC1, FGF22, C20orf204, ZNF598, NBPF15, ZCCHC8, SEMA4G, TAMALIN, RDH13, EN2, PCCA, VPS51, CORO7, H3C12, HSPB6, ME1, ZFP37, CELF2, SCRN1, NT5C, SLC7A6, NRSN2, TCF15, ZNF662, EPN1, NEIL1, PPP1R3D, RND2, TRIM38, VEGFB, ZUP1, FGR, LY75, NMNAT3, LDLR, RHOH, ZNF471, RTL8B, IMPACT, ZNF541, PRAM1, SLC16A5, CDC42EP1, MTRFR, FAM131A, BCR, PAQR5, DOK1, ANO2, LPCAT1, BMP8B, SLC25A20, KRABD3, LPCAT4, KIF3C, SOWAHC, ZNF677, SASH3, STAC, LRRC9, C4orf50, GPT, HOXD1, LARGE2, DYDC2, TMEM47, MAPK13, ZNF512B, GINS2, AMBRA1, ZNF585A, B3GALT4, PRKCB, POU2AF1, DLX1, SLFN11, MGRN1, MRTFA, PGLYRP4, HSPA1A, BIN1, KIF12, SC5D, TRPV3, MYO15B, RAB34, SGF29, PDX1, HSBP1, ZNF707, ASS1, PACSIN3, PERCC1, CCDC169, HOXA2, CORO2B, C1orf54, TMEM204, LYPLAL1, GADD45G, KIFC3, AGTR1, MFNG, TREX2, EEPD1, MED18, ANO7, DUSP23, SLC39A6, HLA-E, TELO2, S1PR4, ZNF85, VASN, H1-5, JAK3, AP1S1, CNTN1, TMEM150B, VAMP5, CORO2A, XKR6, FOXRED2, RTKN, NR0B1, UCHL1, SCNN1A, ANXA3, GNA15, TCTN1, ZNF296, APOOL, TBX2, ATF7IP2, SGTA, JAKMIP3, HMG20B, PRSS21, CHRNB1, TRPV4, TMC6, ASCL5, ARHGAP39, RITA1, KCNH8, PAQR4, TBL1X, ZNF438, SLC17A8, PIM3, LHFPL4, MSN, MAP7D3, RASSF7, CBR1, SERP2, ZDHHC1, CHST14, AFAP1L2, VSIG2, KCNB1, ZNF486, TWIST2, BIK, IL22RA1, TNFAIP2, RGN, MAGEC1, METTL27, SPART, ZNF80, PHF14, CLIP4, MKNK2, ARHGAP27, TMEM177, PLA2R1, ECHDC3, SECTM1, EID3, ANKRD6, RAB15, CRACR2B, NPTX2, FAAH, ZNF22, TLCD2, ASCL2, PSD, LDAH, RNH1, RAB39A, STXBP2, MNX1, TTYH2, C8orf34, RUSC2, TYMP, TMDD1, ZNF665, NFATC4, CYP2W1, MYCBPAP, TNFRSF10C, SDR42E1, CLIP3, UHRF1, OPLAH, CR1, PSTPIP1, CALHM2, MOCOS, UBXN10, CXCL1, ACE, PRR7, TBX3, IVD, SEPHS2, RAB32, BCAR3, CASP8AP2, CDHR5, KASH5, GPSM3, VSTM4, IFITM3, ZNF532, CCNJL, SH2D3A, KLHL21, SPESP1, ARHGAP45, CYTH2, CAMK2N1, LGALS7B, SNRPN, NNAT, MYBPHL, KL, FAXC, ASCC1, CTSF, MLXIP, LACC1, CLEC14A, M1AP, ABO, PITPNA, PTPN6, ZSCAN18, HSPB7, GIPC2, NTRK3, B3GNT7, NFE2L3, CST3, GALNT14, ZNF501, SLC9D1, ESRP2, H2BC9, SHROOM1, GDPD5, GHDC, PRSS55, DOCK1, PDE8B, DRAM1, RIC3, KAZALD1, LRMDA, GPC4, ALDH7A1, SYNGR1, RELL2, ADHFE1, SERPINB9, CHCHD10, CD300A, CD40, TMPRSS3, PRRT2, CC2D2A, C1GALT1C1L, AKR1E2, FAR2, EXOC3L4, HAND1, DNMT3A, NPTXR, TRIM47, VWA1, HS3ST1, HCFC1R1, ALDH3A1, TMSB4X, CHP1, CLDN7, FUT2, PRPF8, MARVELD1, AGPS, RUBCNL, ZNF43, SYNPO, BRI3, PRELID3A, TMTC1, DEPDC7, SNX20, CTTNBP2, THEMIS2, GSPT2, PHACTR3, IGFALS, HES1, PPP2R5B, E2F2, LOC101059915, HOXB4, RNF175, MVB12A, SLC66A1, TAGLN2, SORBS1, SPMIP5, SPPL2C, SLC30A4, PARP3, FBLIM1, ZNF300, STAT6, PYCARD, BACE1, ZNF780A, SLC38A3, RNF19A, MPV17L, ZNF556, ZNF578, ZNF334, ARMCX1, TTC39A, GNAZ, KLF11, C3orf18, TMEM176A, FAHD2B, TMEM184A, ANXA9, GOLT1A, MIOS, UAP1L1, PLEKHO1, TRIP6, ACP5, CCRL2, DUSP5, RNF186, CDCA7L, TST, CKAP4, CLDN4, RETSAT, CDC42SE1, CPT1C, SRCIN1, INSL6, LYPD1, FBXL14, SLC38A8, IGF2R, CD79B, TGM4, MADD, MEGF10, ZNF730, TMEM176B, H3C11, LGALS8, PRKRIP1, FBXO32, POPDC1, ZNF829, MYO16, COA7, CRYGD, GOLPH3, SLC45A1, ITGA5, IVNS1ABP, NRG3, PTPRCAP, ARL9, PNMA8A, DDAH2, PAK5, CDH23, TRIP10, ADAMTS19, PLSCR2, ANPEP, LY6E, SPMIP1, PDLIM4, PODXL2, SMIM41, ROR2, DTX3, ZNF790, OSBPL10, LMNTD2, POT1, ZNF717, PRLHR, SLC43A3, STC2, HYOU1, LZTS2, CDK5R1, ZNF502, PLCH2, CAND2, CCDC91, TDRD5, GSTP1, IL17RA, FADS2, RCSD1, LAMC2, DRC1, RGS10, CORO1B, TNFRSF1B, CYBA, KLF13, CNN3, B4GALNT3, TSPYL5, GREM1, B4GALNT4, ZNF506, BMAL1, MEIOC, BAK1, NSUN4, CACFD1, POLR2D, QNG1, HEXA, APOL4, RIPPLY2, CTSW, APP, BEX2, FAM81A, CAMSAP3, ZNF98, FAM219A, TMEM121, CSAG1, OBP2B, CRACR2A, FRRS1L, SH3YL1, CCDC88B, INHBB, WWC1, FAM50B, ZAP70, C2CD4B, OAT, FSTL1, SLC25A33, FERMT3, EFEMP2, ALOX15, ATL3, MARK4, IFI27L2, IRF7, MSANTD4, TRIL, PAK6, NUDT10, MUC1, UBA5, B3GNT3, FAM181B, ZNF454, LSAMP, BCAN, FLOT2, CBY3, TLX1, ARHGAP4, CHST11, CEP15, NLRP8, NAT14, NUDT8, SGSH, RPUSD1, ANKRD18B, MFSD6L, FBLN1, AGAP3, SNX7, HOXA4, HSPB9, TDRD9, DNASE2, NHLRC4, FBXO2, MEX3A, PPP1R18, SACK1A, HEBP2, NLRP2, FOXA3, MAIP1, SATB1, SNURF, CCNI2, PRKAA2, GGNBP2, ALG10B, LRFN4, GMFG, KCNE3, GALC, NIPSNAP1, SEL1L3, SNAP91, PRDX3, MAP3K21, TCP11, PRSS41, FBXO17, PERP, ITGA9, NLRC3, VSTM2L, PYM1, OSBPL5, RPP25, RENBP, MESP1, POU6F1, QPCT, RCOR2, ZNF511, ICAM4, CAPN2, APOBEC3D, MAGEC2, PEG3, NAPRT, TOR4A, EIF5A2, TSPAN5, SPN, LGALS3, CORO6, CHAC1, LGALS7, GSTM4, ZNF135, ZNF813, SMIM22, DGKE, ZNF311, ZNF879, TK2, ZNF200, TNFRSF10D, EMILIN1, ARHGAP10, RHBDL1, PRRT1, IDUA, HENMT1, ZNF329, CKMT2, RASSF3, CMYA5, PCTP, FAM163A, MMD, SYF2, TMC8, CATSPER2, ADAM2, ZNF853, PRMT6, RGS19, MAP1LC3A, SULT4A1, KLHL29, HHEX, INA, N4BP3, KLHL38, PHETA2, SCAP, WDR4, RSPH14, HYAL1, CSF3R, CD9, ANXA2, B3GNT9, HGD, DENND2A, SH3TC1, TRIM4, FYCO1, MXRA8, ZBTB42, DACT2, CCDC125, MAP10, PIGZ, LCK, SLC61A1, PNMA6E, TSPAN4, WTIP, SLC25A24, SLC17A9, PAX9, PCYT1B, LRRK1, ITPRIPL1, JPH3, EPHB6, EPS8L2, KCNK17, DYNLT4, LDLRAP1, ZNF219, CLDN9, CHMP4A, SLC6A6, FAM181A, RNF34, ZFAND4, AP1M2, SLC16A1, TOP1MT, TBX6, PLSCR1, ATP10A, H3C10, GALNT6, PRRG1, CARS1, SLC20A2, HSF5, TLE3, CAPN1, ZNF610, RAB39B, NIPAL2, STING1, LY6H, OVOL1, ZNF785, ISYNA1, LPIN1, SUSD1, ERFE, PIK3R5, IFFO1, TCEA2, SP140L, FGD2, CREB3L1, FAM114A1, ZNF493, EIF4EBP3, RDH12, C1QTNF1, MED12L, SSH3, METTL1, STAB1, ERLN, MCUB, COX7A1, BEX1, KCNJ12, PER3, ZNF347, RAB36, MKRN3, RIPOR3, SV2A, PKN3, TMEM106A, VILL, TPST1, RHEBL1, ZNF655, H4C4, TNFRSF13C, SCD5, FBXO27, PARP6, DOCK8, RHOB, GPX7, NPM3, BAIAP2L2, SH3PXD2B, ZCWPW1, LTBP3, FMNL1, NPY, SLC6A8, CASP10, ADGRG1, ARHGAP44, MPST, C16orf54, IKBKG, RASSF10, IL32, ZNF671, CLCN4, ZNF534, MRPS33, IL4R, GABRA1, PLEKHH2, WFDC2, FASN, SLC7A5, PPP1R16B, GNAL, LRRC41, H1-0, ELMO3, ZFHX4, KLF4, GLUL, APOBR, FGF11, PRIMA1, HTR2A, BTBD19, CATSPERT, SYT9, NFIC, MT1E, ZNF555, GALNT17, TRPV5, SRARP, L3MBTL4, CDO1, CTF1, SPTBN5, IER3, PCMTD2, CCDC68, FUOM, POGLUT3, SYTL1, SLC15A3, TLE2, TMEM200A, EPM2AIP1, SIGLEC14, SYNGR2, CD8B2, COL22A1, GRINA, PTPN7, MARVELD3, GDE1, CDK20, COL16A1, RASGRP4, ARHGEF28, MTARC1, PARP14, MAP4K2, PYGL, RAB11FIP4, ADGRL1, MCTS2, PKD2L2, RAP1GAP2, TNS2, SIAE, ADCY4, CD79A, MCTP2, SPAG16, SHANK3, LRRC75B, MAP6, GPAM, FYB2, NPAS4, N4BP2L1, ANXA2R, PPP1R3C, CENPB, GRB7, ZNF544, TFCP2L1, PTPRK, HCK, REX1BD, PLAAT5, CCN6, NQO1, CMTM3, SOX7, TAGLN, MEX3D, DNAJB6, CCDC144A, DOP1B, MIDN, FAM135B, CHRNA2, TUBA1C, SOX17, CBLC, ANXA6, GARNL3, RPS18, RNF207, ADCYAP1, GPR173, PTPRM, PLCB3, SKOR1, TREX1, TRIM68, ADCY9, MICAL1, LOC730098, ABCC3, BIN2, P2RX1, PLEKHG4, SOCS7, RAB13, DRD4, SLC1A4, ZNF140, RNF212, APOBEC3G, RPL13, RHOD, DECR1, WEE1, RUNX3, SYCE1, ABCA7, PIDD1, OAS2, NRAS, SCRT2, CHFR, ZNF274, NINJ1, GBGT1, ARRB2, CACNA1B, PRXL2B, PDK4, CYB561D1, KCNK1, GPR142, SLC7A4, SLC22A3, CORO1A, SAMD14, YBX2, NCOR2, EVC2, DUOXA1, NOSTRIN, SPATA6, CORO1C, SCUBE3, PIEZO2, PEX11A, NXPE3, KCNJ3, GLIS2, TMEM14C, IKZF1, SNX33, ST3GAL4, MSRB3, ZNF835, TMEM243, ATG9A, PHF21B, ZNF415, INPPL1, NSMF, SPAG6, ZNF280B, PGGHG, NEK6, H3C7, PPFIA4, ZNF883, PARP12, TAPBPL, DNALI1, FAM229A, GGT7, DIO3, ADAMTSL3, ZNF492, PEAK3, PSMD5, C14orf180, SMN2, ZNF597, ALDOC, OR7A5, ZNF44, SLC26A8, RPL39L, FLI1, CCDC158, POMGNT2, SCN3B, SCARF1, TMEM210, SACK1B, MOCS1, PLCH1, GPSM1, GABRG3, SOX11, BHMT2, ZNF320, MICA, ENKD1, DNAJC15, RHOU, PTPN14, SERPINB1, ALOX5, CACNA1H, STX1A, PTP4A3, HNRNPR, GALR1, MARVELD2, KIF19, IRAK3
